Paper: PMC5356521
Gene lists read by software from the paper's tables and supplementary files (Rummagene). Names were converted to human gene symbols, whatever the organism studied; row order is not kept.

Column: oncotarget-07-67808.nxml--Gene_Symbol
Caption: treatment following the manufacturer' instructions. Quantity of total RNA was measured using a NanoDrop ND-**1**  Sequence primers and gene description for RT-qPCR experimentMMP9TIMP1BDNFNOS1PLATAtp5oHprt1GAPDHADNg Ctrl
Genes (6): BDNF, GAPDH, MMP9, NOS1, PLAT, TIMP1
